Source: Rummagene, which extracts columns of genes from supplementary tables. Genes are given as human symbols even where the study used another organism, and not in the table's order.

Genes (18): S100A13, AMD1, RASGRF2, CNDP2, ZNF148, ADARB2, AIRIM, CASP9, ARFIP1, SLC22A16, B4GALNT4, KRTAP3-1, PRKG1, AMPH, RPF2, S100A14, CYFIP1, GBP2
Column: 12920_2023_Article_1557.nxml--Gene_Name
Caption: A total of 74**2**  List of top ten hypermethylated loci and top eight hypomethylated lociKRTAP3-1ARFIP1AMD1CASP9CYFIP1C1orf109B4GALNT4PRKG1SLC22A16ZNF148RPF2S100A14AMPHADARB2GBP2RASGRF2S100A13CNDP2

Paper: PMC10251572
